Paper: PMC3898582
Gene lists read by software from the paper's tables and supplementary files (Rummagene). Names were converted to human gene symbols, whatever the organism studied; row order is not kept.

Column: mmc4.xlsx-Sheet1-Unnamed_3
Caption: Table S3Results for APOE, CLU, PICALM, BIN1, CR1, ABCA7, CD2AP, EPHA1, CD33 and MS4
Genes (15): ABCA7 APOE BIN1 CD2AP CD33 CLU CR1 EPHA1 MS4A2 MS4A3 MS4A4A MS4A4E MS4A6A PICALM TOMM40

Column: mmc1.xlsx-SNPsused-GENE
Caption: Table S1Analysed SNPs. SNPs were selected from previous GWAS meta-analyses (Hollingworth et al., 2011; Naj et al., 2011) and successfully genotyped by HumanOmniExpress-12v1_H in this study
Genes (93): ABCA7 AFG1L AKR1D1 APOC1 APOC4 APOE ARID5B BCAM BCL3 BIN1 C4BPA CCDC167 CD2AP CD33 CDK1 CEACAM16 CERS3 CLPTM1 CLU CNTN5 CR1 CR2 CRADD CSMD1 CUX2 DACT1 ECHDC3 EPHA1 EXOC3L2 FERMT2 FOXO3 FRG1 GABRA2 GEMIN7 GJB5 GPC6 HTR2A IDNK IL34 IL7 IQCK ITGAM KAZN KLHL25 KNOP1 LINGO2 LYPLAL1 LYZL4 MS4A2 MS4A3 MS4A4A MS4A4E MS4A6A MS4A6E NECTIN2 NKPD1 NYAP1 P2RY1 PICALM PILRA PLCH1 POLR3A PPP1R37 PRKCQ PRR5 PRR5-ARHGAP8 PTPRD PVR RDH13 RELB REPIN1 ROBO2 RPS6KA2 SAMD9 SAMSN1 SCFD2 SLITRK6 SNRPN SNX29 SNX7 SPPL2A ST6GAL1 TCF4 TOMM40 TRPM1 TRPM7 UBE3D WWOX XYLT1 ZCWPW1 ZFP64 ZNF208 ZNF257
